Paper: PMC5026170
Gene lists read by software from the paper's tables and supplementary files (Rummagene). Names were converted to human gene symbols, whatever the organism studied; row order is not kept.

Column: PMIC-16-2327.nxml--Gene_name
Caption: The data were processed with a Proteome Discoverer**1**  Data summarize the proteins showing the highest fold change (elevated or reduced peptide IDs) after Nutlin‐3 treatment in the mitochondrial immunoprecipitation using TMTH2B1JH2B1KNDUA2QCR7NH2L1RUVB2RM12NDUA8HIST1H4ASMC1BRASAL2TSSK4DPYSL5SERPINC1MYO18BALBSLC25A5PPARDSLC25A6SLC25A3LETM1KRT10KRT2H3F3CKRT9HIST1H1EKRT1SSBP1HSP90AA1MT‐CO2CANXNCLNDUFS8EEF1A1HSP90AB1APOC3ACTN4PPHLN1EIF6FTSJ3
Genes (32): ACTN4, ALB, APOC3, CANX, DPYSL5, EEF1A1, EIF6, FTSJ3, H1-4, H3-5, H4C1, HSP90AA1, HSP90AB1, KRT1, KRT10, KRT2, KRT9, LETM1, MYO18B, NDUFS8, NUCLEOLIN, PPARD, PPHLN1, RASAL2, SERPINC1, SLC25A3, SLC25A5, SLC25A6, SMC1B, SSBP1, TSSK4, UQCRB
